Paper: PMC10191842
Gene lists read by software from the paper's tables and supplementary files (Rummagene). Names were converted to human gene symbols, whatever the organism studied; row order is not kept.

Column: 41417_2022_582_MOESM8_ESM.xlsx-Supplementary_Table-Supplementary_Table_S5_Functional_protein_association_network_data
Caption: network to explore further the potential proteins interacting with AQP4 (Fig. 5d, Supplementary Table **S5**)  Supplementary Table S5
Genes (58): ALB, AQP4, CALD1, CCL17, CCL2, CCL5, CCR4, CD4, CD74, CEBPB, COL4A2, CTSL, CTSS, CXCL12, CXCL8, CXCR4, FANCA, FANCC, FANCE, FANCF, FANCG, FANCL, FOS, HEBP2, HES1, HLA-DMA, HLA-DMB, HLA-DPA1, HLA-DQA1, HLA-DQA2, HLA-DQB1, HLA-DQB2, HLA-DRA, HLA-DRB1, HLA-DRB5, IL10, IL13, IL1B, IL4, IL6, IL6R, IL6ST, ITCH, JUN, MAPK1, MIF, MSR1, MYLK, NOTCH1, PTK2, PTPRC, RELA, SOCS3, SPP1, STAT1, STAT3, STAT6, TIMP1

Column: 41417_2022_582_MOESM8_ESM.xlsx-Supplementary_Table-Unnamed_1
Caption: network to explore further the potential proteins interacting with AQP4 (Fig. 5d, Supplementary Table **S5**)  Supplementary Table S5
Genes (54): AQP4, CCL2, CCL5, CCR4, CD4, CD74, CEBPB, COL4A2, CTSL, CTSS, CXCL12, CXCL8, CXCR4, FANCC, FANCE, FANCF, FANCG, FANCL, FOS, HES1, HLA-DMA, HLA-DMB, HLA-DPA1, HLA-DQA1, HLA-DQA2, HLA-DQB1, HLA-DQB2, HLA-DRA, HLA-DRB1, HLA-DRB5, IL10, IL13, IL1B, IL4, IL6, IL6R, IL6ST, ITCH, JUN, MAPK1, MIF, MSR1, MYLK, NOTCH1, PTK2, PTPRC, RELA, SOCS3, SPP1, STAT1, STAT3, STAT6, TIMP1, TNF
